Gene lists read by software from the paper's tables and supplementary files (Rummagene). Names were converted to human gene symbols, whatever the organism studied; row order is not kept.

Genes (2113): NSMCE1 SPC25 CKS2 ATP5MG XPOT CS BUD13 RPS3A GATAD2A TMCO1 NEMP1 FUNDC2 PIH1D1 POP1 ZNF678 MRPL39 NUP107 RFESD RBM22 OIP5 GSR WDR76 SINHCAF TRA2B THOC3 NEK2 MTCH2 PPP4R2 THAP6 CENPQ FBXW9 MACROH2A2 CWC15 SMC2 WBP11 NOL7 CERK NDUFB11 DR1 ANP32E UCK2 SRBD1 MRTO4 TMPO CENPI SMARCA5 TAF1D EXTL2 PYCR1 FANCD2 TIGD7 PABPC3 CCDC150 SYT14 U2SURP H1-10 CEP20 RPS27A PPP6C ODC1 NTPCR QRSL1 ATIC PSMD6 PTDSS1 DUT RIOK1 ZNF790 MRPS15 PSME4 MDH1 ZNF195 WASF1 HMGB2 MOSPD1 USP38 GRSF1 ZDHHC9 SLC30A9 RPL27 RPS6KA6 TXNL1 DDHD1 ORC6 CETN3 PCLAF XYLB RPA3 CDT1 DLGAP5 TFAM RPIA CCDC174 TCEANC2 HSP90AB1 PBDC1 AP1S2 SURF2 ZNF850 GAR1 SSR4 HMGA1 PROK2 TSKU ZNF443 DLL3 RPL17 RPS10-NUDT3 TCEA1 TDP1 ZNF738 TBC1D30 EIF4E GSPT2 AGTPBP1 SMN1 TTF1 HSPA14 COQ3 STAMBP PHF21B POLE3 LRRC8D HSPE1-MOB4 CHORDC1 IGFBPL1 RPL21 CCDC85C TTC27 HSCB HYPK ALG5 CDV3 RUMY4 DHX37 ZNF90 GAPDH KIF15 HAUS1 NEDD1 SFT2D3 ZW10 METTL21A ZNF511 CEP295 FBXO45 UBE2K HAUS8 NSMCE2 LRP12 SPIN2A UXT ZNF91 FARSA RACGAP1 RPUSD4 NUS1 TFG SPIN2B TCEAL8 TICRR TRMT13 NOL6 RFT1 DTD2 TASOR2 RBMX2 NUP35 HMGN4 VIRMA MSH6 PPP1R15B GPATCH4 TRIAP1 CEP78 QSER1 PACRGL TIMM17A ENOPH1 CCDC124 CHAF1B CAMLG MRPL48 METTL5 NCAN MRPL12 ZNF200 BID NTHL1 B4GALT3 ESF1 RPL37 POLD3 EBNA1BP2 RWDD2B CAPRIN1 RMI2 WDR36 SORD TAF9 GPR63 PPIF ZBTB35 MYNN BFAR PCNA TIMM8B MYB PRPF38B XRCC2 BIRC5 GTF3C6 IGBP1 ZFP30 SYNJ2BP-COX16 PFAS GTPBP4 SNRPB2 IMP4 MCPH1 NALF2 POLR2H ZPR1 ARL5B DPY30 ASPM FAU ZNF562 UQCRC2 RFC1 KIAA1586 GNPDA2 ARF4 MIS18BP1 CCDC15 PLAA RASL10B NONO EEF1E1 DNAH14 SSB THAP9 E2F5 COX7A2 NGDN RAD50 ALKBH8 SNRNP27 SRP9 CEP128 PFDN6 AGBL5 SSBP1 SF3B2 XRN2 DAP3 UBE2E1 PTCD2 PSAT1 MCM5 AMD1 ASNS DPH5 FABP6 RPS19 UTP25 ZNF285 MTHFD1L RPL32 ALG3 SRPRB DCAF4 ADSS2 MASTL RPL7A GTF2H2C_2 FANCM ZMYND19 ME2 QTRT2 TAF10 RPL34 NUP54 SYAP1 MRPL3 GRPEL1 COX4I1 CDC123 AGL HNRNPUL1 SLBP DDX19B TMEM33 CHAC2 COX7A2L ZNF492 MRPS17 RBM15 LBR USP3 PMCH SFXN4 SUMO2 RPL4 TMEM186 MPLKIP OXA1L SNRPD1 DDX20 RPL36 HSPE1 CACYBP TMX1 PSMC1 MND1 C1QBP ELP4 AHCY YBX1 ATP5F1C ZNF551 MAK16 CNOT9 SPICE1 MED6 SEC13 CDCA2 STOML2 MIX23 ZNF829 MRPL18 RPL28 ZNF496 CSE1L HJURP ELP2 TOP2A NSA2 H3-3A RNASEH2B ZC3H15 IMPDH2 POLR3K MLST8 CDCA7 MRPL47 RCC1 DBR1 RPS21 MRPL10 SUV39H2 COPS9 ZNF695 ITPRIPL1 CEP72 RNF26 HNRNPDL CSNK2A3 GADD45GIP1 TOMM20L SCRT2 SYMPK SPDL1 ZWILCH DHFR PRR11 ZNF138 NDUFA6 NOLC1 TSG101 HNRNPA1 NUCLEOLIN EXOSC5 SLC16A10 DUSP12 KIF20A TPX2 EIF3J NETO2 TBCA SLF1 UTP3 DCTN5 ZNF420 PSMA5 DCTPP1 XAGE3 RBBP8 GTF2A2 PTTG1 THOC2 SPRTN LTV1 NANP PSMA2 DCUN1D5 COA1 SMARCAD1 SLAIN2 PRAF2 PRELID1 PLK4 ATP5MC2 PRDM8 CCNE1 ELP3 MCMBP EIF2S3 RPL24 RANBP2 IARS2 SDHAF3 MPHOSPH10 ZNF93 PDHA1 IPO7 RPS25 ALKBH2 PPIL1 ARMC6 ZNF572 FNTA PTGES3 LYSET IQCB1 CFL2 PRMT6 SVIP HNRNPL PPP1R14B SMS MNAT1 USP46 ZNF260 HNRNPH3 CCDC137 MTHFD1 MRPS23 NUP62 MELK MPST SLAIN1 ZNF644 ZBTB26 TAF1A CLINT1 KIFC1 ATP5PO TRMT10A PCNP DEPDC1 INCENP ZNF134 CDKN2AIP OBI1 IKBIP RUMY2 EIF5 NHEJ1 EIF4A1 SIAH2 POLR3C NCR3LG1 MDH2 PSMA6 ATAD2 PHF5A RNF214 BMS1 GNAI3 ARHGAP11A EIF5A EXOSC3 CKS1B ERI2 UQCRFS1 MRPL57 HOOK1 RPS20 ZNF766 AHCTF1 ABCB7 DNAJC2 RPL36A PAPSS1 GAL3ST3 MRPS34 XRCC6 TRMT61B TIMM10 ZNF239 TAF1B THNSL1 ZNF410 TIMM9 RRM2 ZNF45 METTL9 KLHL8 LCORL NIFK RPL11 EIF3G SS18L2 NAA10 LSM2 AP1AR TMEM69 YTHDF2 PRRC1 TKT TCP1 NUDT5 DPM1 WDR77 RPS26 SLC5A6 MAP2K2 KCNN2 DNTTIP2 PWP2 KPNA2 CCDC59 ZBED4 VARS1 PDCD11 POLE2 KDELR1 UTP20 MRPL14 PPIH CSTF1 EXOSC7 CENPM ABCD3 MAGOHB PHB2 GINS4 ZNF787 WDR18 SNX5 PDCD7 PSMC4 ATP5MGL FAM221A POLD1 EIF2AK1 PRMT3 TATDN1 CKAP2L RFWD3 RBM27 CNIH4 TPR URB2 PSMB4 EMC8 ZNF512 PRDX3 SLC38A9 IARS1 PHOSPHO2-KLHL23 RIOK2 UPF3B PRELID3B GFM2 NUDT11 VPS72 GOT2 NXT1 H4C14 HMGB1 CKAP4 SMNDC1 KIF18A UTP18 ZNF587B SPC24 TMEM101 TRNT1 SRSF2 TMEM223 STIP1 TMEM216 POLR1A ANKRD18B UNG DIS3 SLC1A5 LIN28B PDK1 MRPL19 PPP3CA ZNF610 SGO2 GAREM2 GPSM2 LYPLA1 NT5DC3 ADO UMPS CTU1 DNA2 INTS10 APEX1 TIGD2 VIPAS39 LARS2 HNRNPA1L2 TFRC STT3B MTFR1 DTYMK GABPA CHCHD3 EIF3C ZNF48 NUDCD2 DDX18 MARS2 SLC16A1 RPF2 SDAD1 G3BP1 FTSJ1 PGK1 SMIM7 ZMAT3 YDJC ECSIT EIF3H GTF3A UQCRHL NTAQ1 UCHL3 AFG2A AIMP2 SNW1 BTBD7 UBE2S SASS6 HSPA4L CCNB1IP1 PPP4R3A ZNF253 POLR3B PINX1 SPIN3 GMCL1 PFDN4 UBE2V2 NHP2 UBE2T NUP88 ZNF607 MRPL36 PRIM1 SLC25A5 CCT6A RNF168 NANS GRPEL2 RRP9 CHCHD6 RABEPK TRMT10C EIF3D POC1A PARPBP UBE2G1 NME1 VRK1 ZNF835 EEF2 SHCBP1 H3C10 NUP133 PSMD4 GGH TMA16 LRRC59 HDGFL3 RRP1B TIMMDC1 TOMM22 SRP19 ALDH1B1 SLC25A3 FCF1 ZHX1 DNAAF5 E2F3 SACS EXOSC9 EIF5B NDUFB10 PCNX4 SNX6 ACBD6 NPM3 SLC27A2 LSM3 NUF2 CTPS2 TTLL12 MRPL21 SET AURKA NUP160 BRIP1 WDR12 CWC27 PRMT1 SPG21 RPL36AL EIF4A2 FBXO46 AGPAT5 DYRK2 NUP205 THOC7 DIMT1 AEN NDUFAB1 ADK AQR EIF3A TXN2 ATP5F1E SRSF3 RPS2 RPS8 ZFP1 ALYREF FBL PGAM5 AGPS CCDC25 BUB1 DDX39A TOPBP1 SNAPC1 CSDE1 BRCA2 PAM16 TRMT5 FUBP1 CMC1 SYNJ2BP TOMM40 NMD3 HLTF MAGEF1 DSCC1 NME4 ZNF16 ENO1 RPL27A EEF1A1 FASTKD1 RPL31 SMC3 NDUFV3 RPSA TBL1X YY1 PRPF38A ZNF507 COA6 IGF2BP1 TMEM126A PPID NUDT1 RPL18A ARL6IP6 AHSA1 PYURF METTL6 MRPS27 ZNF724 DYM PES1 SRD5A3 JAGN1 GMPS ZNF197 UBE2D3 PDSS1 FOXM1 RCOR2 CENPW DDX21 CRIPT SNAPC3 CNN3 ARG2 MAPRE1 CGGBP1 SLC25A53 GINS2 HDDC2 TOMM70 GTF2E2 PABPC1 CAND1 BOLA2 ZZZ3 UQCRQ DCUN1D1 EIF3CL TSLIG3B LLPH METTL13 HNRNPK LRPPRC DOC2A PDCD5 RPL13 MEX3B LEPROTL1 DEPDC4 COMMD2 ZNF229 KLRG2 PRR3 UFSP2 TRAP1 SKA1 PBK SOX12 RPL41 USP39 IPO5 XKR5 NIF3L1 COMMD6 RPL3 DHPS SAP30 BRCA1 CEP152 GNL3 IDH2 WDR70 SLC38A5 OLA1 RPL10A LSM5 GNL2 RPS9 TNPO1 PSMD7 MTX2 KLHL15 CBS SUPT16H TXN PQBP1 COMMD10 GAN ELMOD2 TMEM258 FKBP3 H2AC8 ERI1 LCMT1 PPP2R5E MZT1 HYLS1 RBM12 PANK3 ABCC1 TMSB15B PUM3 ZNF598 SNRPD3 DNAJA2 PPRC1 SKA3 EIF3E OPA1 HBQ1 RPLP0 TFAP4 COPB1 UBR7 ABRAXAS1 CCDC86 MSL2 UBE3A KNSTRN AATF RPL10 GTPBP8 TRIP13 RPL15 TBCE SEPTIN11 ZNF581 INTS7 EIF2B3 TPT1 CDC45 NLE1 NEDD8 PPP1CC GLRX5 H4C15 FKBP4 MRPL30 RAD1 AURKB ZFP82 MRPS24 MRPL37 FXR1 PDZD11 MRPS22 CMBL LDHB HPDL DUSP11 TIMCC CISD2 UGGT1 RPAP2 NASP EXOC5 FKBP7 CHODL PTRH2 GINS1 PRPF18 DNAAF2 ELOC FOXR2 LMNB2 SFPQ THAP12 BTBD1 EME1 ZNF561 TAF9B ZNF367 PDCL3 ZNF649 RBM14-RBM4 CSMD3 ZBTB12 BPNT1 ASCC2 MRPL15 FADS1 LRRC40 RIF1 POLR1E RTN4RL2 ING2 MRPS2 HELLS MIEF1 HNRNPC PAIP1 MSH2 NR2C2AP CEP83 SCML2 TBPL1 RBM4 CDK1 EIF6 ERGIC3 POLR2D METTL18 PKMYT1 HINT1 NCAPD3 MATR3 FH SRFBP1 MMS22L RPL35A TACC3 SLX9 TRIM59 TAF5L GEMIN2 METTL8 ZC3H8 HASPIN ZNF732 CRYGD KIF4A UTP15 LIN54 ZNF485 CFAP73 VBP1 POLA2 UBE2V1 ZNF501 DTL SQLE MCM3 SMIM26 RPL26L1 ANAPC15 COA4 ACP1 RPL19 RPL35 FANCB ZNF284 WDR89 ANGEL2 MSANTD4 ZNF473 DCLRE1B HSPA9 LSM1 CNOT7 WDR46 DDN PRMT5 MED30 MBIP AFG2B OSTC TMSB15A LSM7 TMEM68 SEC31A IMMT ACTG1 DHX15 NAA15 MTHFD2L CEP55 WDR3 RPN1 PARP1 CFAP97 CLPTM1L EDARADD SNRPF PEX5L FASTKD5 CNRIP1 TMEM64 JPH1 PSMC3 DOCK7 HSP90B1 RPS24 SF3B3 COX5A MED28 SKP2 POLR3D RPL5 ALG6 ZNF222 COPS4 MRPL42 NUBP2 CAPZA1 SNRPG BUB3 POGK FEN1 RANBP1 WDR43 SNRNP200 GPX7 DDX19A TGS1 PSMA3 CHCHD5 HDX MRPS16 RRP15 UBL4A RMND5A ILF2 PPP2R3C EXO1 SGCZ HAUS6 RPS4X KIAA1143 CLPP PIMREG STAU2 SPCS1 CLNS1A EAF1 CLPB RPLP1 ZNF112 EIF2B2 DDX54 EEF1G TMEM177 SF3B4 UBE2N CMSS1 TCOF1 HMMR COA8 POLA1 EIF3I TMA7 FTSJ3 DAZAP1 KHDRBS1 CCT3 DEPDC1B NOC3L NCAPG2 RPS14 NME2 MAD2L1 CDCA5 CRLS1 ATP5PD CKAP5 AVEN FLAD1 MRPL52 CCDC47 GNPAT ELOVL6 NUDCD1 SMC4 CKB COPS5 TRUB2 DICER1 TPRKB SPTLC2 KNTC1 DGUOK RPS10 RPF1 ROMO1 GMNN NOAZFP KIF4B LAPTM4B SEC61G DTD1 TIMM8A IGF2BP3 GSTCD METTL14 BOLA2B TMEM18 NDUFAF2 PRPF4 SOCS4 TMED7 EIF2A CCT5 UBAC2 TIMELESS ACTR6 NUP155 MRPS9 RCL1 PHF6 GTF3C3 LRRC8B CENPU SETMAR ZNF883 KIF11 MFAP3 CCDC138 PXYLP1 HAT1 ZBTB33 UIMC1 FAM111B SLC19A2 DDX10 ELK1 PDS5A RACK1 COX16 ZFR RBMX CDC6 SOX11 EIF2S2 MCM7 LAMTOR5 CCNH RNF113A DKC1 CIP2A ATP13A3 FBXO22 THUMPD3 CDC7 MTIF2 KIAA1958 BOLA3 EXOSC4 NIP7 CSNK2A2 NARS1 MCM8 RPS6 LRIF1 POLR3G PSMB1 RPS23 ASCC3 PPA1 THAP4 CTCF NOCT UQCRH TOMM20 ZNF227 SLC25A15 RPL22 UBA5 TP53 BLOC1S4 UHRF1 WDR75 HEATR1 SLC25A17 EIF3B LARS1 GNPNAT1 BOD1L2 SNRPB SHMT2 RBMXL1 NFATC3 STRBP MRPL35 CHD4 PPP4R3B NABP2 MINPP1 KPNB1 MTAP WDR74 THOC5 RUVBL2 TAF7 MTARC1 ARL14EP SPCS3 POGLUT2 ERVMER34-1 LIN9 PSMC6 PRTFDC1 MYL6B RPRD1A OST4 BTF3L4 ESCO2 TTF2 MKRN2 SLIRP PFN2 BOP1 RBBP7 CENPE LMNB1 SIGMAR1 EEF1B2 MRPL28 IPO4 RO60 RUMY1 SLCO4A1 FASTKD3 CSNK2A1 KIF20B CNOT1 NOL10 TARS1 ITPA TXNL4B DGAT2 RAD23A NOL11 HADHA WRN CLP1 ARHGAP11B RBM7 ANP32D PSMD14 BAG5 COP1 G2E3 HNRNPD POLR2I FANCI URGCP-MRPS24 MTX1 RBM15B GTF2F2 UTP11 SELENOI CPSF2 DNAJB11 RPE CLSPN FEM1A VKORC1 NDUFB6 ZNF891 NDUFAF4 RABGGTB GPN1 LTA4H TSN UBA52 MTERF1 TRMT6 SERBP1 SND1 CHEK1 RPLP2 TRIM71 RAD51C PLEKHJ1 KXD1 COX7B RNF138 TCF3 EMG1 NACA ZSCAN12 TXNL4A PRDX4 RPS15 RPL18 RNPS1 KNL1 ZNF567 VTI1B G3BP2 EIF4E3 ZFP64 TRIM28 CENPH BZW1 SRSF9 ADPRM UBE2C ZNF502 TRMT112 COX7C PPIA MCM6 KTI12 ZNF749 COA7 RBM34 THG1L ZNF616 RAB33A RUVBL1 HMBS SEH1L TIGD1 RPS13 DHFR2 DHX29 RAVER2 BRK1 ZNF845 DDX49 DEK ZNF85 CLTA ISG20L2 ENOSF1 CARM1 PABPC4 RPS27 NME1-NME2 LDHA MRPS21 YIPF4 ALMS1 MRPS18C LYAR PPAN PGGT1B EARS2 RPS16 TSEN15 PRPF19 SART1 OCIAD1 PIGY NCAPG HNRNPR POGLUT1 ATP5MK ELOF1 SLC39A10 DRG1 AKR1A1 ATP5ME NDUFB9 CHTF8 GUF1 MTHFD2 CCNG1 GSPT1 CCNA2 NUDT21 MMADHC TOP2B MGA RARS1 EIF4EBP1 PDCD2 POLR2F PRDX2 MTA1 DNAJC21 ZRANB3 PLGRKT ZNHIT6 RFC2 SMIM11 CHEK2 PSMA7 CCDC51 RFC4 NCBP2 ERH DIAPH3 PCBP1 GEMIN6 MRPL33 RPL14 LSM4 LRCH2 ATF6 LCMT2 TRAM1L1 MRPS33 NOA1 BOD1 ZNF681 ABHD10 CENPF SRP72 FIP1L1 TEX10 ZBTB6 PDIA6 CCNI RRP12 ERCC6L NUTF2 HSP90AA1 NARS2 HILPDA CSTF2 COPS3 MRPS12 TMEM192 ZNF569 ZNF35 BTG3 ECHDC1 KIF23 ATP5F1B GOLIM4 CCNB1 RPL30 MAZ ZNF668 CHERP SMN2 RTKN2 BCAT1 UFC1 DDX46 GPHN NEIL3 CENPN CCT2 COQ2 PTTG2 RNF2 PRKDC CCDC73 NDC80 ITGB3BP SLC6A11 CDCA8 TGIF2 DET1 RPSA2 METAP2 FKBP5 NOP58 MTFP1 RPL22L1 LSM12 PPAT PHGDH ARF6 FASTKD2 NUP37 PARS2 PSMA4 NDUFS4 LCTL TK1 LSM14A EXOSC2 PUS7 PIGM FAM216A KIF14 ATP5PB TBC1D31 VWA8 NUCKS1 RBPJ CCT7 FRG1 RPS7 XRCC5 RHNO1 MRE11 POLD2 RPS15A CHAF1A GRWD1 SLC9B1 HDAC2 APH1A ZNF622 SGO1 CLN6 CCNJ SMC1A UTP14A RPL26 SSRP1 NSUN3 TMEM97 PRKCSH ZNF148 SNRPA MRPL1 ANAPC13 CD320 PRPF40A ZNF639 MACROD1 DPH2 GLRX3 MYBL2 CHCHD4 FAF1 MIS18A SSR3 ZNF669 HSPA8 RPS27L CSNK1A1L ZNF22 SUPT3H NDUFB5 UTP23 CTPS1 TMLHE METAP1 NOL8 PAK2 MVB12A UBTD2 MRPS26 SRP54 MRPL34 ZNF121 CSTF3 RAD51AP1 MRPL23 H2AC25 PIGW RPL23 DCAF13 RPP14 PLK1 MTREX NDUFS5 CCNB2 SLC25A6 MCM2 TSNAX DHX9 XPO5 COPS2 MRPL32 N4BP2 TOMM5 DHX36 TEX15 TXLNG ANAPC1 TMEM131L RAN NOP10 AMMECR1 KLHL23 HSD17B11 KEAP1 CCT4 HDHD5 PTMA XTBD1 SLC4A7 NIPSNAP1 IVNS1ABP COX6B1 SF3B6 HSPA4 EIF3M XRCC4 ALG8 ZNF180 HNRNPLL AASDHPPT SMIM15 UBXN8 BYSL NFXL1 RPS11 PRIM2 GCSH THUMPD2 CNIH1 CCT8 SLC25A24 EBPL RPL12 MACROH2A1 POLR3E POLR1F EIF5AL1 TFB2M MRPL9 DDB1 CNOT10 ADAMTS20 SUCLG1 SAMM50 COPS7B NUFIP1 CENPK GTSE1 MRM2 TTI2 BRIX1 SACK1D EEF1D PFDN5 UGDH MEX3A H2AZ1 ANLN CEBPG HMGXB4 TAF5 PLRG1 ZNF74 STAU1 ANAPC10 LARP7 BANF1 ECT2 RPS3 HPRT1 PALB2 MED7 LSG1 EIF2S1 BCL11A SIX4 CNBP RPL29 NOP14 BCCIP NDC1 RPL39 TIPRL AIMP1 NEUROD1 RPL7 DDX47 TUFM SHLD2 BTF3 ZNF506 GTF2H2C ASNSD1 YLPM1 VDAC1 VDAC2 FARSB KGD4 HSPD1 RAVER1 RPS18 CTNNBL1 URI1 SAE1 RPS12 CCDC18 PTRHD1 WDR41 ZCCHC7 CWC22 ADGRA3 BRCC3 ZNF146 MRPL13 MTF2 CENPV ZNF480 ADSL TSEN2 MRPL51 PCGF6 OSTCP2 TP53RK MIF YAE1 ECPAS LRRC58 STAG2 PDE12 HDGF GTF2H2 PRORP HACD2 CFDP1 ORC2 PEX13 PARL ETFA ELP6 MMACHC HAS3 H2AX USP7 ZBTB11 CENPL BAZ1A NPW NCAPD2 ZNF627 LEO1 POLR2M NUP93 ATP6V1C2 HNRNPA0 MED17 DARS1 PACC1 FOXN3 NOB1 NAF1 TRAIP SLC6A15 MGAT2 EIF4B MRAP RNASEH2A RPS17 SEC61A1 MRPS30 CDCA4 ATP5PF FANCF OTUB2 RNF20 GDAP1L1 PDCD10 PAPOLA CENPA PRDX6 PRPS1 GSKIP YBEY DAXX KIF2C RPS5 MAPK6 RPL9 EI24 ZNF620 SNRPE CDC25C USP13 SAAL1 PDF ZNF566 GPN3 LSM6 USP1 SMYD3 NOP53 SCFD2 PSMB5 ZNF670 APOO HMGB3 ZKSCAN7 JADE3 POLR2C EIF3F CINP ACTL6A EIF3K VMA21 COPB2 PHACTR3 ZNF235 UBE2R2 ARL5A DESI1 OSGEPL1 RYK TRMT11 CPNE7 EMC4 PAPOLB PDE3B RWDD4 MRPL44 RPS29 CDKN3 ORC1 RPL7L1 ZNF675 UBL7 RPL23A RTL8B PUS3 FANCD2OS ST13 ZNF280C BZW2 MKI67 ABHD5 MRPL45 SPCS2 CLEC2D CCDC34 PEDS1-UBE2V1 NCAPH CBX3 SLC39A1 CHML RPL8 RRM1 RRS1 KHSRP PSME3 THAP11 UBE2NL RPL37A POLQ POLE4 EIF3L RLIM TMEM183A CLMP SERP1 TRAF7 SAMD1 CUL3 NUP50 RFC3 NAA50 DHX33 MRPL53 PSMB7 IQGAP3 PMPCB PHF14 RSL24D1 ATP5F1A WDR5B UAP1 PCBP2 HNRNPAB RRP1 MRPS35 TEX30 TXNDC9 PSMG1 SSR2 GEMIN5 SDHC TIMM50 CDH2 INTS13 ABCC4 SRSF7 KARS1 CCP110 FBXO5 TSLIG3A MANF GART ZNF519 RHOBTB3 RRN3 POLR2B SMARCC1 POLR1H CKLF E2F1 TYMS PIBF1 MRPL50 SYNCRIP KBTBD8 ATP11C PGM2 POLR1D GGCT PA2G4 MAGOH CDC20 PAK1IP1 STT3A MTMR2 POLR1B CDC25A URB1 ESD ABCE1 HADH TYW2 TIMM13 ST6GALNAC3 BUB1B UBXN1 ETF1 PPIB MCM10 RPL38 TOP1 SLCO5A1 NAE1 RAD18 PNO1 FASN ATP5MC3 ERCC8 EIF4E2 SRPK1 ZFP62 RAB4A DDX50 SP3 MORF4L2 DNMT1 PAQR3 ZNF26 PPP2R2A RIPPLY2 ZNF326 RPL13A NOP16 ANP32A NFYB SLC30A6 ZBED5 TAF4B GTF2B MSH3 MAP2K6 SNRPD2 STRAP CEP57 UBA2 CACHD1 PRKX COG8 LYRM1 NCBP1 UTP4 STARD7 SUMO1 DARS2 DCBLD2 ADH5 DESI2 STIL RAD54L MYCN SHQ1 RSF1 HNRNPU SRM MCTS2 IFRD2 RPP40 RCN2 SNRPC EIF4G1 TTK EPRS1 NNT DBF4 SLC29A2 GDI2 NUDT15 VCF2 PMM2 ZNF486 CPSF3 OCIAD2 PFDN2 HNRNPM RMND1 FJX1 TMED6 HNRNPF PDHA2 SAPCD2 RPL39L ZFAND1 FIBP TIPIN CDK2 HSPBP1 CPLX3 ZNF677 BLM MRPL17 NPM1 RPL6 PRPS1L1 B3GNT5 DPY19L3 JADE1 OXSR1 MTFR2 THOC6 BAX SIX2 U2AF1 ITSN1 GMCL2 ALDH18A1 KPNA1 NAP1L1 PPA2 PANK1 NACA2 ZNF660 YARS2 RBM12B GTF3C2 TP53BP2 LRR1 ELAVL1 CSNK1G3 PPM1G H2BC5 RAD51 INTS12 ANP32B CCSER1 NUSAP1 CEBPZ ZNF697 IPO11 MCM4 RSL1D1 MRPL11 GTF2F1 PWP1 WARS2 HNRNPA3 EIF1AX PAICS EXOC6 RAD23B HK2 FAM32A SRSF1 OSBPL11 METTL2A WDHD1 ZNF230 MYOZ3 CIAO2A CKAP2
Column: elife-98152-supp5.xlsx-Other_Tumors_Correlation-Neuroblastoma

Genes (1665): FCRL5 DTD2 GINS4 HENMT1 RAB42 YWHAZ NRK QSER1 MYEOV KARS1 FKBP14 EMP1 NUP37 BRCA2 CACNA2D4 PPP4R3B CSF2 PDPN CIP2A TRIM29 MRPS10 PTP4A2 TCEANC2 PDIA5 HEATR1 RNF149 HES2 ADA PPIC LDLRAD3 SLC37A2 USP1 PACSIN3 ANAPC1 ADAM10 KCTD20 TOPBP1 RCC2 MAN1A2 SEMA3C TRIM44 SFTA2 MMACHC GPN1 ABCA12 OSR1 NCOA7 CDC45 RNF24 RTCA HNRNPR SLC12A8 IFNAR1 PEX13 SP140 CEPT1 C1S BRIP1 RRAGC TACSTD2 ABCE1 LTV1 F3 BUB1B CFLAR LUZP1 CARD6 CTH NOTCH2 DDX19A TRA2B SLC35A3 GABPB1 ITPRID2 NOL10 RSPO3 SLC43A3 SPATA12 HNMT XRCC2 TPBG CDC5L FCGR2B SFRP2 SH3D19 YME1L1 MRPL30 ATP11B SIAH2 CAPRIN1 PRMT3 SVIL TTF2 PRSS21 FOXN2 SLC16A1 ALDH3B2 LYAR TLR6 YAP1 SP3 VPS26A DCTPP1 CLIC4 ARPIN BCL2L14 IFI44 ATG3 SAMD9L GNL3 ZFP69B CD44 RHOA HKDC1 WRN FGFBP1 MPO ALPK1 TSPAN14 G3BP1 SULT2B1 ZMYM4 LRIG2 TFDP1 GALM ATP13A3 VAMP7 PRRC2C GNG12 SAV1 TRAM1 OR51E2 CELSR1 ANLN TSPAN6 NRDC ENAH DSG3 SKIL STYX NFKB1 KNL1 TNFSF11 RAD54B KLK13 RNF168 DBR1 TRPV6 CYB5R2 MIER1 NOC3L GLMN OVOL1 MRPL3 THRAP3 ASCC3 FASTKD2 RPEL1 STIL EIF2B3 GART EIF3I FHIP1A SRSF4 PDLIM5 KRT6C S100A14 SRRM1 ITPR3 LSG1 OSTC PUS7 UGT1A10 CDX1 SMNDC1 LDHAL6B FOXN3 TIPARP KPNA2 PXYLP1 NCK1 KDELR3 RASSF9 LITAF RYK RIOK1 PTGES RRP15 YWHAB CYBRD1 ADM2 ARMC10 PCBP1 NCAPH CLEC6A CENPO ATP11C TMEM167B PDCD6IP DPYD TES ACTN4 HP1BP3 SMC4 TIGIT SRSF10 FANCB SEC23IP VHL TNFAIP8 POLR1G SLC38A2 SUSD3 RAP1A SDHD CBX3 C1RL ACSF2 SLC22A3 IL17RD KRCC1 TDP1 ARIH1 VCPIP1 STEAP4 DHFR RBM15 CYP19A1 NCEH1 ST6GALNAC1 S100P ZNF436 GTF2H1 IGF2BP1 SAA2 MAP3K2 DSC3 SLFN12L WDR77 ZNF670 ESCO2 GNG5 TGIF1 STIMATE HIF1A STK38 MME TMEM185B MELK CTCF CXCL5 XPOT CSTF2 FANCA AGO3 IGSF3 DBF4 GADD45A SUCLG2 UTP11 NCAPG2 ARHGAP11A MYBL2 ATL3 E2F7 FANCM LMNB1 ANGPT1 MTPAP KRT7 KIF2C SRSF7 DDIAS GBP2 RBBP4 TLR1 ENTHD1 POTEM P4HA3 KLF3 POU2AF1 GMNN NET1 SAMHD1 CHRNA7 PALB2 LRRC40 DR1 TCF12 SPIB SFT2D1 NAA50 IPO7 SLC66A3 HECTD3 IL2RA ASF1B DPM1 MRE11 PCSK5 SCP2 CHI3L1 TK1 HECA TCN1 IFIH1 MEOX2 OXR1 SGO2 USP24 NUP98 NEK6 PPP1R8 EIF3J AFAP1 CASP10 ZNF143 CMTM7 RNF135 NMI NUP155 BCL10 YBX3 SNTB2 LY6D PDGFRA RASSF3 SYPL1 ALG6 RBBP8 MMP14 CDC7 EPHB4 AIM2 ZNF704 RAB6A WASF2 SFPQ GTPBP8 SLFN13 TMEM45A LCK MRPL15 CDCA8 IL10RB CNOT1 TLL1 KYNU EIF4EBP2 PGM3 DBT FOSL2 AGR2 EIF2S1 PTPRK PPCS P2RY6 AHR GGCT LRRC58 PDP1 GATA4 CCDC88C DAB2 CDR2 USP39 CDC6 TPX2 KIFC1 CEACAM6 RAD51AP1 LIMS1 PROM1 PSMB8 SIKE1 GALNT6 RGS10 EEIG2 ADSS2 PLAUR PARPBP ZBTB44 NDUFS1 IL1RAP CDCA7L PTGIS DNAJC5B PHF5A GFM1 CD5 COA7 SNRPA1 OPA1 LUM APPL1 MUC2 RIF1 FGD6 KRT6A SLC7A6OS RHPN2 SRP72 PDGFC MTBP PEAK1 CLCF1 LYPLA1 EPN3 TCF7 CDC20 FAR2 CR1 NECTIN4 KCNN4 COL15A1 AKR1B10 PPP3R1 BCL2L15 INTS6 CNN3 DDX1 UEVLD UBR2 EREG UBE4B L3MBTL3 SWAP70 TXNDC9 PHF6 ELK3 CRTAM HBS1L GNAI3 KNOP1 YIPF1 ZFP69 TMEM171 NMNAT1 ROBO1 IL7R DCAF17 SPCS3 SMIM12 HMGA2 C2 BMPR1B TGFBI GABRP TNFSF14 TAF1B MRPL37 PPFIBP1 PTK6 SLC4A7 MTHFD1L TP53I3 MMP3 TAF4B NECAP2 ARMC8 CHAC2 TPM3 DYM TM4SF19 MYOF TTK RARRES1 YBX1 SUPT16H RAD18 FPGT CLDN1 SDHB USP3 CDC73 TFRC GTF2B COPB1 E2F3 GINS1 RSPO1 GSTP1 PTGR1 GALNT10 CEP55 GFI1 IDE SVEP1 TMEM39A MTOR SHQ1 PNO1 ZFP36L2 HAS2 APEX1 NEMP2 STX6 KIAA1217 INSIG2 PLA2G2A REST CCDC80 DNTTIP2 LTBP1 TMEM69 SYNCRIP ZNF486 MTFR1 PRSS8 HOXA1 ANKRD28 UTP23 GMEB1 AMD1 YARS1 KATNA1 SPDL1 ARSH RPS8 ASPM MAP3K7 IMMT RNASEH1 ZBTB35 CD9 MRPS22 ATL2 NUS1 VPS35 SEPTIN11 HNRNPLL SLC12A3 FUBP1 UBE3C ATR DESI2 PLA2G4A PLSCR1 CLMP RRM1 ARMC1 VRK1 SERPINB8 ILF2 ASPH SLC44A1 ECT2 TRMT10C ERCC6L TRIP12 KDM1A GREM1 CWC22 PPIL4 SPDEF CTSS GNA15 DIPK1A DEK TAF2 RNF11 RAB27B RPF1 COMP PLXDC2 ZW10 LACTB RMI2 TMX1 EFNB2 TDRD1 LYPD6B CILK1 PIK3CA HMGXB4 CRYBG3 DDX21 PTPN12 NFYC TMEM50A TUBB ZBP1 TXNDC12 ZNF267 MYCBP YTHDF2 SLC71A2 PRC1 ZC3H15 PLEKHN1 SRGAP1 TRIP11 DNAJC13 CST6 CYP1B1 CKAP2L PRDX1 ZBTB2 CAPG ORC6 MSH6 NIPAL1 NOB1 CFI PIEZO1 PLBD1 GPX8 TOP2A MFAP5 SERPINB5 DARS2 UBXN2A CAT MLKL ADGRG6 LEPROT WNT2 CTTNBP2NL STRN CTLA4 KLK10 SDR16C5 GIMAP2 LAMP3 LRRK1 RIOX2 RCC1 EFCAB14 HELLS CTR9 TRIM10 AGO1 KIF18A PRIM2 GBP3 AURKA UGT1A8 BZW1 MICAL2 ZNF367 ADGRE5 TMPRSS3 PRPF38B RSU1 PSMD5 FAF1 MED8 TESK2 TBC1D4 IL31RA RALA CENPL NR6A1 VCL ITPR2 GBP6 SSR3 CALU MZB1 VTA1 ACP3 UBIAD1 ANO6 CCNF WDR43 APOL6 HJURP RFWD3 TYMS GINS3 AGL MYO1E HDAC1 TSKU TNNT3 PSMD12 FAP NOLC1 PABPC3 POGLUT3 MTMR2 GBP1 LMO4 TMEM106A CENPE SF3B1 LPP BLNK FCF1 ACTR3 TBL1XR1 GRHL2 CCDC138 TYRO3 TGS1 PRPF40A WDFY1 MT1G SZRD1 SKP2 FBXO45 LAMC2 GJB5 SNAP23 HAPLN3 NUF2 ZNF114 LONP2 KIF11 NEK2 MUC17 KPNA3 IL1R1 KHDRBS1 DPH2 NDC80 RPF2 FBLN1 SH3BP4 LRRC8D ITGA6 IGDCC4 RUMY1 CDCA2 PCLAF LRRC8E MDFI DIO3 KIF20A CAV1 FMO4 MT1H KMT5A REL TXNDC5 OSMR FBXO5 SP140L MYPN PSMD14 SHCBP1 TATDN1 HNRNPF ALG10 ACTR2 BCAS1 CMPK1 DTWD1 GFPT2 LYPD5 LRRC42 UBR5 SLC6A14 DIAPH2 CLMN CXCL11 QTRT2 USP25 ALDH7A1 POU2F3 TNFRSF9 CCL22 SOX4 UBP1 TSLIG3A PTPN22 LXN AGFG1 KCNK6 GTF2H3 KLK6 TCEA1 OMA1 H1-3 UGT1A6 JAK1 VANGL1 UPF2 VIRMA GDAP2 NRAS PPARG RHOV MEMO1 GIPC2 SPATS2L GGTLC1 GGCX ERN2 POLD3 JOSD1 RAD54L OXSR1 MCM10 TEAD2 STK17B SNIP1 USP33 MTF1 NUP50 RIPK2 NUSAP1 NCAPD3 UGGT1 SLFN11 P2RY10 SASS6 ARF6 TDO2 XYLB BLM SNX6 IKZF2 DNAJA2 UGP2 MST1R SLC71A1 RHOF ENO1 MBNL1 ETV6 KIF15 MPHOSPH10 KLHL27 UCK2 DACT1 BUB1 KLK7 SGK1 PKN2 MYB LPCAT2 CDC42 PCYT1A OAS2 B3GNT2 MFN1 SLC1A5 CGAS GLIPR1 EDEM1 KIF14 PLEKHG1 QTMAN RPIA FOXM1 ACOT9 EPHA2 YRDC ERGIC1 MICB CENPI ATP5PB NAA15 MECOM MCM5 SNX20 MCM4 LIN9 NRIP1 CD177 MTF2 IRF8 MASTL UGDH PTMA WDR3 ANKRD22 PCGF6 ZNF185 MAP3K20 ARPC2 NFIA E2F8 CILP ALPP DCAF13 UPK1B EPS8 KCNK2 C1R RUMY2 ZMPSTE24 TBCCD1 KPNA4 RBMXL1 NADK PMS1 TMEM123 MUC1 SP110 TAP1 RUNX1 CNOT10 MRTO4 FRMD4B EPB41 KPNA1 DIO2 SULT1B1 OSTF1 C5AR2 THAP12 PRKDC IYD E2F2 H6PD HAT1 SP100 PLD1 FYTTD1 RAB9A ITSN1 PBRM1 RHBDL2 ABCB7 RHCG TMOD3 LGALS3 WWP1 AJUBA ZZZ3 PABPC1 SLFN5 MANBA TRIT1 SSPN PANX1 UBLCP1 ZNF644 KIF23 PCSK9 DEPDC1B MRPL19 PLPP2 HADHB MR1 ERLIN2 BCL11B AMMECR1 UTP14A FOXJ3 ZNF485 CDV3 COMMD8 RLF FMO1 EPHB2 SPTY2D1 CTPS1 ARNT DIAPH3 AREG BMP2K TTC27 C3 FOXP1 STXBP3 PPIL1 UTP4 GALNT7 MOCOS NBN KYAT3 ZNF184 FANCD2 SRSF3 TMEM87B AQP9 CCNE2 PRR5-ARHGAP8 PSMA5 RRM2 TAP2 NIP7 PRKX PDCD10 AKAP13 LIPH NABP1 SMURF2 SLC30A7 STAT1 AURKB ALDH1A3 ANO10 TFAM M1AP DIMT1 TGFA MFAP4 DKC1 IGF2BP2 CEBPZ IL18 CHRFAM7A LY75 RAN LHFPL2 MTAP TMEM154 MBNL3 CDH11 ARL14 BCAS2 S100A2 HK1 GSPT1 CEACAM5 HNF1B SLC7A7 KRT6B TFAP2A ELF5 RALB SSB ANPEP LDHA IPO11 EGFR ANXA3 SNX7 MIS18BP1 EIF3A GPR87 MYL12A ENC1 CIAPIN1 CTDSPL2 TRIM5 ELOVL1 NFE2L3 IL32 MITD1 SFN ADH5 DHX15 MSH2 CAD VTCN1 FRMD6 NUCLEOLIN TESPA1 EIF2A ENY2 PIK3R4 HMMR IDH1 PGD SERPINF1 AGMAT STT3B SF3A3 PLAAT5 ITGB4 SPON1 WDR12 DOCK7 CHI3L2 CMKLR2 DARS1 POLR2D CSE1L ZNF239 CCNB2 TEX11 INPP4B GALNT5 CD3G UXS1 NEDD1 HCAR2 FGFRL1 RASEF ICOS CYP27C1 ZDHHC9 SNX33 B3GNT5 NPY4R B4GALT5 TNFRSF1B KNTC1 OSBPL9 CNOT9 MCM6 ZFP91 CCNYL1 BRAF OGFOD1 PSME4 CYRIB MMP2 METAP1 ANKRD13C CD58 LGALS12 CCNA2 REXO2 FAM114A1 BZW2 ZNF217 OPN3 ENTPD7 CCDC171 ISG20L2 DHX9 FGFR2 PLS3 DENND2D S100A16 CRLF3 OGFRL1 RPS6KA1 ANP32E TRAK2 ZBTB8A SH3GLB1 WDR76 LRRCC1 CYTIP LAP3 GNB1 IL9R PTAFR SACK1D TNFSF10 NAT10 RAD51B MKI67 IQGAP1 ZNF697 CHAMP1 AK2 WDHD1 KCNK5 KLK1 PIK3CB BIRC2 ISY1 PSMD7 ABCA13 STEAP3 OASL SLC28A3 ZNHIT6 GTF3C2 LRRC59 HSD11B1 ARHGAP18 INTS13 SNRNP40 NTAN1 BAZ1A SUV39H2 INTS8 ADGRF1 POF1B UBASH3B TBC1D23 DDX20 BNIP2 PNRC2 PAK2 DRAM2 NFE2L2 SUMO3 NUP160 PTGFRN ANXA2 RUNX2 ZNF845 EXO1 GNPNAT1 COPB2 CASP8 METTL8 UQCRC2 SEL1L3 CCL11 NEK7 MAN2A1 POLQ CDK6 CRABP1 ATP1B3 ZWILCH SH3BP5 GPR171 HPDL PCNA PTDSS1 ADGRG7 RAD51 LDAH EIF3E TOB2 SMARCC1 CASP4 RRAS2 TMPO VGLL1 TKT LACTB2 EXOSC10 B4GALT1 STEAP1 TMEM144 SRPK1 BIRC5 EAF2 BTF3L4 WDR26 PTBP3 GOLIM4 SLAIN2 TMPRSS13 EFEMP1 UST GPRC5A PPIG TRIM33 ARAP2 GGT6 GAL GAN ABRACL PABPC4 RAB10 CDK1 LZIC CTNNB1 CSDE1 ECD PSMB2 ARHGAP42 PRR11 LAMB3 EBNA1BP2 ABCC1 URB2 MED17 OSBPL11 SLC52A1 MFSD1 GNL2 ORC1 NUDT21 UBE2E3 RBM45 PRPS2 WDR75 MOSPD1 MESP2 TMEM43 ARL5A TMEM156 CLDN16 LRRC8B TTC4 PIK3CG CAP1 ACTBL2 OSBPL3 WDR89 CIDEC PTPN9 DCPH1 STX19 TUBA1C DLAT DFFA ZFP36L1 NXT2 MKX MAGOH CARMIL1 DHX36 DCLRE1B KLF5 CLSPN XCL1 KITLG PRPF38A CAPZB CHMP2B CDK2 ST6GAL2 SEMA4A INCENP MET PDZK1IP1 TAF1A UCHL5 SLC39A8 GBP4 ASB3 PYGL ABHD5 PHACTR4 MCM2 GBP5 TRMT13 POLE4 SERBP1 HAUS2 STK17A PGM2 DSC2 PARVA MMADHC CEMIP2 CILP2 TSR1 PTPN14 KLF17 RARS2 BACH1 SLC30A6 LYN SMG1 CHML CASP1 LAPTM4A TFG ZNF146 UAP1 DTL FMOD G2E3 RSL1D1 GASK1B S100A11 LPAR3 SNX5 HNRNPK PICALM REEP3 MTHFD1 ADSL CCL28 TTC7A PPAT AQR TET3 SACK1B UBE2V2 PARS2 TNS4 IGF1 PSMA3 APOBEC3C MMP7 ACTL6A ZMYM1 LAMC1 OMD SPPL2A SLC25A15 HRH1 UTP15 EIF2S3 RHOC SEPTIN10 RPAP2 ACAP2 ABCC3 NMD3 MCL1 HS2ST1 GPBP1L1 RAF1 TRIM34 CDCA5 FYB1 GJB2 SPTLC2 CAPZA1 AUNIP EIF2AK2 BARX2 NAB1 PTPN2 PLCD1 MTHFD2 NINJ2 KRT4 NFATC3 SGO1 CRK UMPS HASPIN ITGB6 KPNA6 SRSF1 EIF3M NGLY1 EML4 MSL3B ZNF28 EXO5 ANXA8 AKR1A1 PPIH PI3 COPS2 HNRNPU GPSM2 RBM7 NMU MTDH MAPK14 SERP1 PHGDH SCNN1A SIRAL1 SACK1A EIF5B CRACR2A FAM111B ACBD3 CMTM6 ATG4C NPAT SYK MDFIC GTF2E1 MARCHF5 CLP1 CD68 POLE3 NUP93 NPL SH3RF2 MYD88 ARCN1 PLA2G4D SLC36A1 TARDBP OIP5 MGST1 TFPI NUGGC RRP1B USP28 CCDC18 TTL XPO5 NR2F2 SERINC5 WIPF1 UTP25 BIRC3 TOP1 MCUB XRCC5 IGF2BP3 DDX18 TAB2 CDH3 LBR DAPP1 TMEM87A SF3B3 APOBEC3B KLK11 XDH MYH9 PDIA6 NT5E COL6A3 VGLL3 WDR72 CPSF3 DSCC1 WASHC5 SRPX2 AP3S1 SMC2 ROS1 CYFIP1 NSUN4 MPHOSPH6 NCBP2 ERI1 GTPBP4 BTBD7 UQCRH UHRF1 POLE2 USP48 RFC4 IRF4 TAF12 CCR2 RAP2B TPM4 AGPS EXT1 SLC2A10 SPTLC3 RHBDD1 PAICS FGF7 NASP DEPDC1 RPP40 ANXA1 NDC1 TRIM38 DUSP11 AHNAK HGF CWF19L2 OSR2 MBOAT1 DYNC1I2 USP10 BAG4 ADAM9 NRBF2 BRCC3 HFE CAB39 CHSY1 ATG7 RND3 BMAL2 CUL2 ESYT3 ARHGEF19 KIF1C VRK2 PPP3CA MYCL TMEM92 MFHAS1 EPS15 SDCBP MEX3A ITPRIPL2 TANGO6 DDOST KPNA7 NUDCD1 PLA2R1 FAM107B ITGAV P2RY2 PUM3 GJB4 CWH43 PAK1IP1 TMED5 OGN PGM1 DDX10 FNDC3B KIF20B SLC25A24 NCAPG MAGI3 CNBP PRORP JADE3 HOXA5 CD2AP SAP130 H1-5 ANXA8L1 PIP4K2A GMPS NUP54 RPL5 CENPW NAALADL2 KDM4A PTPRO FRRS1 PLA2G10 CNN2 NHSL1 UBA3 EIF4G1 CDCA4 COMMD2 MSLN SPRED1 MYO3B LRG1 RAC2 CLPX IL4R PPP2R5E CXCL3 SLAMF1 SLC38A5 RPUSD4 NLN ARF4 MTIF2 TGFBR2 NHSL3 TICRR HCAR3 TNFRSF10A CENPF MOB1A DHCR24 NEIL3 MYC DKK1 POLR1B PLEK2 ASAP2 SGMS2 USP4 ZPR1 TRIM15 DNAH14 RPL7L1 MYNN NIFK IFIT2 ETS1 AFMID MAP3K5 CAV2 ATP1A1 CENPN ECHDC1 TMPRSS4 EZH2 EPRS1 ERGIC2 DDX3X AK4 DDI2 GJB3 ARHGAP21 STK3 CD8B CD19 ZNF695 LIMK2 RBL1 LRPPRC ADI1 ABI3BP RPE DCUN1D1 TMA16 JCHAIN DLGAP5 ADAM17 YY1 CAMKK2 YES1 CASP6 PITPNB GDI2 CHEK2 CDCA7 PAWR BCL2L12
Column: elife-98152-supp5.xlsx-Other_Tumors_Correlation-Pancreatic_Adenocarcinoma

Paper: PMC11820137 (part 4 of 9)
